Paper: PMC12514571
Source: Rummagene, which extracts columns of genes from supplementary tables. Genes are given as human symbols even where the study used another organism, and not in the table's order.

Column: main.nxml-Table_2-Immune
Genes (9): CD68 LAMP1 NCAM1 CD4 CR2 THBD PTPRC CD14 CD8A

Column: main.nxml-Table_2-Functional
Genes (10): FOXP3 IDO1 HNF1A CD274 VSIR CD38 MMP9 ICOS ENTPD1 LAG3

Column: main.nxml-Table_2-Metabolic
Genes (5): SLC1A5 SLC2A1 CPT1A CS G6PD
